Paper: PMC9257018
Gene lists read by software from the paper's tables and supplementary files (Rummagene). Names were converted to human gene symbols, whatever the organism studied; row order is not kept.

Column: DataSheet_1.xlsx-Supplementary_Table_1-The_list_of_198_NRGs_from_several_previously_published_articles
Caption: 198 NRGs from several articles (5, 6, 31, 32). All NRGs are listed in **Supplementary Table 1**  Click here for additional data file
Genes (179): AIFM1 ALK ALOX15 APP ATRX AXL BACH2 BAX BCL2 BCL2L11 BID BIRC2 BIRC3 BNIP3 BRAF CAMK2A CAMK2B CAMK2D CAMK2G CAPN1 CAPN2 CASP1 CASP8 CD40 CDKN2A CFLAR CHMP1B CHMP2A CHMP2B CHMP3 CHMP4A CHMP4B CHMP4C CHMP5 CHMP6 CHMP7 CYBB CYLD DIABLO DNM1L DNMT1 EGFR EIF2AK2 FADD FAF1 FAS FASLG FLT3 FTH1 FTL GATA3 GLUD1 GLUD2 GLUL H2AB1 H2AB2 H2AB3 H2AC1 H2AC11 H2AC12 H2AC13 H2AC14 H2AC15 H2AC16 H2AC17 H2AC4 H2AC6 H2AC7 H2AC8 H2AJ H2AX H2AZ1 HAT1 HDAC9 HMGB1 HSP90AA1 HSP90AB1 HSPA4 ID1 IDH1 IDH2 IFNA1 IFNA10 IFNA13 IFNA14 IFNA16 IFNA17 IFNA2 IFNA21 IFNA4 IFNA5 IFNA6 IFNA7 IFNA8 IFNAR1 IFNAR2 IFNB1 IPMK ITPK1 KLF9 LEF1 MAP3K7 MLKL MPG MYCN NLRP3 OTULIN PANX1 PARP1 PGAM5 PLA2G4A PLA2G4B PLA2G4C PLA2G4D PLA2G4E PLA2G4F PLK1 PPIA PPID PYCARD PYGB PYGL PYGM RBCK1 RIGI RIPK1 RIPK3 RNF103-CHMP3 RNF31 SHARPIN SIRT1 SIRT2 SIRT3 SLC25A31 SLC25A4 SLC25A5 SLC25A6 SLC39A7 SMPD1 SPATA2 SPATA2L SQSTM1 STAT1 STAT2 STAT3 STAT4 STAT5A STAT5B STAT6 STUB1 TARDBP TEAD1 TERT TICAM1 TICAM2 TLR3 TLR4 TNF TNFAIP3 TNFRSF10A TNFRSF10B TNFRSF1A TNFRSF1B TNFRSF21 TRADD TRAF2 TRAF5 TRIM11 TRPM7 TYK2 USP21 USP22 VDAC1 VDAC2 VDAC3 VPS4A VPS4B XIAP ZBP1

Column: DataSheet_1.xlsx-Supplementary_Table_2-The_list_of_24_DEGs_after_LASSO_and_multiple_variate_proportional_hazards_model_construction_between_NRG_clusters
Caption: 198 NRGs from several articles (5, 6, 31, 32). All NRGs are listed in **Supplementary Table 1**  Click here for additional data file
Genes (17): ANO3 CCL16 CELSR3 CERS2 CHRNA1 DEFB1 DPEP3 FOXC1 KCNJ16 LMTK3 LRRN3 MS4A4A NECAB3 PLAU PLEKHA1 PODNL1 PRSS21
